Paper: PMC10350340
Gene lists read by software from the paper's tables and supplementary files (Rummagene). Names were converted to human gene symbols, whatever the organism studied; row order is not kept.

Column: v1.xml-Table_1-ISG
Genes (6): EIF2AK2, ISG15, SMOC1, ISG20, PPP1R15A, ZBTB16
